Paper: PMC13726563 (part 1 of 2)
Gene lists read by software from the paper's tables and supplementary files (Rummagene). Names were converted to human gene symbols, whatever the organism studied; row order is not kept.

Column: jciinsight-11-205218-s156.xlsx-Supplemental_Table_2-Unnamed_1
Genes (2211): AK4, SHC3, GALNT14, GCNT1, SLC51A, FMNL3, UBTD1, ITGB1BP1, BAZ2A, IGLL1, RPUSD3, TIPE1, TTC3, LMTK3, HGF, TMEM14A, TNFSF13, KLF10, ALDH1B1, MRPL43, CSE1L, SS18L1, TXLNB, HILPDA, GAS2L1, TSLIG1, RRAGD, LRTM2, SCNN1D, LIF, ABHD17C, GARRE1, DAPK2, FHIT, IKBKB, ASB4, TCN1, CDON, SMC3, PPP1R1B, SETD4, RABEPK, NOL3, NEB, NAGA, CCDC25, LZTS3, THUMPD2, AACS, SMIM10L2B, ARFGEF1, KLHDC1, ZFTA, MTCL1, LTN1, GRK7, SPRING1, ATXN7L3B, LPCAT1, SEPTIN3, R3HDM2, SLC45A4, COPS9, C17orf78, SLC11A1, WIPI1, HEATR5A, SH3KBP1, PLXNB2, WDR83, UBL3, DLGAP1, EDRF1, LRRK2, LTC4S, FCGR2A, BNIP3L, SRRD, KATNIP, ZNF429, CDK17, SLC27A2, TRAF1, LAMC1, SHOC2, NBPF11, CCM2, SRR, YWHAZ, CCDC138, ZDHHC11, ACADSB, NACC2, CD84, PKP2, ATP5MK, NEDD9, ADISSP, FAM117A, HSF1, SIX5, XPO7, OXR1, LASP1NB, VPS28, HMGN1, PPP1R3B, BEGAIN, HSF4, CD79A, PNMA6A, LEPR, GPR157, MX1, SRXN1, PIP4K2C, ATP6V0A2, IL16, TGIF2, RERE, MFSD2B, GIPC1, RAB43, LYN, CCDC146, SMIM19, KCNMB4, DOK2, LOC102724200, TMIGD3, RUNX2, WDR3, C1orf116, MAP3K9, ECE1, PARP11, TMEM65, LRRC20, MED12L, AMIGO2, CLCN2, MAP3K20, NIPA2, TPCN1, CDC16, CTSH, PUDP, NDUFAF4, MINDY1, BTG3, SP140L, FGFR1, USP16, PTMS, CERS6, IL18R1, DERL1, ERICH1, ZNF511, B3GNT9, SETD9, ZNF547, KBTBD11, TFAM, USP30, FAM149B1, PNPO, PITX1, KSR1, SMARCD1, TP63, NIBAN2, UTP4, C19orf25, SH3TC1, ME3, AMD1, TMEM52, NCKAP1L, RNF10, RALB, TERT, NBN, CLCF1, SLFN14, CCNC, CSF2RB, RESF1, GDAP1, ZFYVE28, IPO13, PWP2, PLCD1, DCUN1D5, SSH3, GPR65, KBTBD8, DMWD, NEU4, ALDH2, NECTIN3, ECM1, WASHC4, NT5M, PAG1, NDUFAF5, UTRN, ZNF706, PRKAB1, BCL2L15, DGKE, DENND10, IL12RB2, RAB7B, SCN8A, TIPIN, STAT6, LRP1, TM9SF3, CAVIN4, PTPN6, CDK20, RNASE6, TMEM158, POMT2, H3C10, FCGR1A, PRELID3B, CD58, LY86, IL18BP, FAM117B, MSANTD2, IQSEC1, FAM171B, INTS8, TAC4, TIGAR, RAD1, MEIS3, ATP9B, GSN, FOXD1, CPQ, ARSG, RHCE, TIMELESS, SLC4A8, RNASET2, ALDH18A1, TRMT6, CD86, LAG3, KAT6A, SLC12A4, DARS2, DCTN2, ZNF211, SCRN1, CORO1C, RILPL1, MTFMT, RENBP, GOLGA7, SEMA6C, DISC1, PSMG4, CAMKV, SLFNL1, WRN, PDCD11, BMF, STX3, SLC45A3, CHMP2A, ITGA2B, BAZ2B, ACRBP, CD300A, TAPBPL, BEX4, DCTN6, PAX2, SYNJ2, ENTPD4, EXOSC1, DPEP2, ANKRD13A, COPS5, ZNF616, HELLS, PTPRH, DIMT1, PRR5, TELO2, SLC25A12, IL2RA, PHLDB2, SAMD9L, ANO9, GNB4, CBX6, DCTPP1, ALOX5AP, ANKRD55, SNRNP35, EEF1AKMT4, CPO, KNTC1, SSC5D, PHF7, PBK, SBF2, B3GALNT2, HOOK3, MTMR7, BANK1, AVPI1, MIOS, TIMM23, ATP5PO, CCL4L2, GPR35, CRYZ, SAR1B, ATP11B, CCL3L1, LPIN2, C1orf226, DENND5B, MCPH1, SNX20, CHCHD1, CEP85L, MLF2, MON2, NOLC1, ZC3H15, PTPRC, LONRF1, APOBR, QPRT, SEC14L1, MAP7, ZBTB21, HIVEP3, GEMIN6, HCN2, ARHGAP31, MRPS26, UPF3A, N4BP2L1, SLC50A1, EPX, MYL6B, HPGD, PGCKA1, H2AC13, FAM114A2, STAMBPL1, IFFO2, CHRNA10, MPPE1, KCNQ4, ASRGL1, FAM131A, IFT52, NCOR2, SP140, ANKRD18A, TSPAN33, RHOBTB1, ACVRL1, EML3, EMP3, EXOSC5, ZNF664, ANO6, GATA6, MBP, PYROXD1, GSTM4, SECISBP2L, CNOT2, HPDL, IL33R, BTNL9, DDHD2, UROD, HRH2, ITM2A, ANKRD10, LILRA1, TUBGCP3, IRAK3, C17orf67, CCDC159, TROAP, ROMO1, NHSL3, GJC3, WDTC1, AGMAT, ROM1, ITGA6, DAZAP2, OPN3, ACTR6, LIMD2, SYN3, PDE1B, SLC25A19, KLHL18, CD69, MERTK, MAPKAPK5, WDR55, TIAL1, RAB2A, CHUK, FSIP2, ACP2, DNPH1, HES6, SLC25A37, NME1, SHC1, GDPD5, NXT1, NLRC5, DESI1, RBFOX2, DCAF4L1, SGTB, MAST4, FAM204A, XRCC4, SCAF4, SFSWAP, SCD, UNC13B, TIGD5, ICA1, NCOA2, FBXO39, ZSCAN23, RGS10, ICAM5, NFAM1, ALS2, CCNP, LMBR1L, ZNF740, ZNF629, ITM2C, PDE12, FAHD2B, PHAX, RIOX2, ZNF26, SDR9C7, DPYSL2, EPHX4, CLPB, DCP1B, UBE2G2, ANO10, ATF7, RGS13, LSM1, DMPK, ZBTB46, RUFY2, PEG10, MFSD6L, MICOS13, PLXNC1, ELP3, SUCNR1, BRF2, CBX5, GPR180, CSPG5, SLC4A11, POLR2K, PABPC1, NMRK1, PTGDR2, H3C6, PLTP, MILR1, UNC119B, COX15, ADD2, CPEB2, ANXA2, NFATC1, DGKG, RTN4IP1, ZNF296, ERMAP, TECPR2, KRT80, SIGLEC7, PM20D2, ERN1, ICE1, IL18RAP, SFR1, PHF11, NPC2, TLCD1, TBC1D19, PLXND1, LUM, RTL8A, ZNF513, TNFAIP2, MIB2, MROH1, EGR3, SIPA1L1, METTL8, CTDSP2, HAUS7, SPHK1, RAB27B, RNF103-CHMP3, ZNF16, HEXIM1, POFUT4, ERICH2, CITED4, DCUN1D2, RAB3IL1, CSF1, BRD3OS, CFAP298, HELZ2, NTNG2, ECHS1, DNAJC12, ATP6V0E2, QPCTL, TCTN1, HRH4, NTHL1, RCAN1, CACUL1, NCR3, IL23A, FOXRED1, SCAF11, TPD52L1, SPATA13, CREB5, VDAC1, CDKN2B, ING1, CDC20B, CASK, CELF4, PNMA3, SAMSN1, PFN2, FAM220A, LRP3, ARPP21, CIAO2A, S100A11, ANKRD44, LCOR, GCNT2, CHAMP1, ACAD10, NTRK1, SLC22A5, ZNF517, MOCS3, PPP2R5A, UGT2B11, NID2, M6PR, NANP, SLC38A5, NRCAM, PCED1B, WDR4, WWP1, TRIM22, TBC1D4, AHDC1, C21orf58, C2CD2, TESPA1, NCALD, PTEN, S100A6, NDRG3, MKS1, PDE7A, PTGER2, PARD6B, SWI5, ACSL5, PLA2G6, KRCC1, GNPTAB, CST3, RAB39A, KANSL2, EVI2B, SMARCD3, ANKRD16, FGR, INCA1, AKAP13, WFIKKN1, ZNF37A, RGS2, S100P, CROCC, WDR73, TRUB1, ZNRD2, STAR, TENT5A, ZNF577, RHBDD2, MKKS, IPMK, INPP5F, TMTC1, NPTXR, DNA2, POU4F1, SPACA6, DDAH1, FXN, NKX3-2, GUF1, SLC40A1, EEIG2, PPP3CB, SCG5, ARTN, NDUFA2, SOD1, NDUFB9, GCSAML, FAR2, SERHL2, TRIM6, VWA7, GSTM1, GLUD2, WDR89, SDHAF3, RNF207, RPS6KA5, C8orf58, ANKRD35, SLC2A3, THTPA, IQCN, RAB37, SCX, P2RX4, SLC39A11, SLC25A38, SH3RF3, CDC42EP4, PITPNM2, ELOVL4, ADCY3, SLBP, OSGIN2, PEX2, UCHL3, CRYBB1, ZNF268, TPSD1, RASSF8, INHBA, TGFA, LOC102724159, NBPF12, ACADS, SFXN1, TRHR, COL2A1, PLCL1, C8orf76, LCLAT1, NPAS1, CDK8, ATF1, TMEM154, MAGI3, CKLF, PLEKHA4, MRPS7, RWDD2B, BCO2, ETF1, LTB4R, RELL2, PSTK, CDR2L, GAB2, SFXN2, IGFBPL1, MAGEB3, ENDOD1, CYP2D7, ARID5B, STK24, SMIM10L1, LYAR, H2AC8, ARHGAP25, MME, GOLM1, RNF135, DNMT3A, TCTN2, TRIM62, PIK3C2B, TMEM71, DNASE1, BCL3, VPS26C, ACACB, TAF5, NSMCE2, CD44, ASAH2B, STAT2, INTU, TK2, CDKN1A, RPL7, TCAP, ST3GAL6, MRPS30, ACY1, GALK1, TBXAS1, FYB1, CELSR3, RNF122, KIF21A, COA6, HMBOX1, PODXL2, KICS2, DFFA, NHLRC4, CCT8, GLI4, HIP1, ARVCF, FOXM1, GATAD1, PLXNB3, PI4K2A, MBD6, TIMM13, NAB2, SIGLEC9, CCNJ, CYBB, STAU2, DNAJC6, RAB5B, IDE, IKZF5, CUEDC2, TBC1D30, ADK, MYORG, ANKRD13B, TIMP2, ZNF699, C8G, MANSC1, APPL1, SMIM14, ZNF219, XYLB, NDUFA6, ADGRG6, VCPIP1, VWA5A, ASB2, BRAP, LRRC10B, VPS13B, MR1, DYNC2H1, GART, ZNF623, HNRNPA0, MDH1B, GZMA, MRPS5, PPM1L, FCER1G, SPPL3, ITM2B, WAPL, PODXL, IPO7, BMP1, ZNF707, TRPM2, ARPC3, SIRT1, PLD3, PLEKHF2, GNS, PFDN5, ALOX5, SRPK1, BCL7A, WTIP, CLIP1, FRS2, XAF1, MTCL2, FGFR1OP2, BRICD5, TAGLN, ATP10D, SSBP3, GPSM3, ZHX2, ANKLE2, ENY2, PDLIM2, VARS1, VTI1A, PIK3R5, ASB12, PRDM12, CTNNA1, GLIS2, APEX1, SOCS1, SLC37A2, USP35, EYA1, ANGPTL6, IL12RB1, NBR1, CLN3, MBNL2, SPIDR, GSDME, HSD17B4, SEMA7A, EML5, TRIM23, KCTD15, CYB5R4, LOC124901449, YIF1A, DIPK1A, CX3CR1, KLHDC8B, KIAA0040, IFNAR1, CCRL2, UQCC3, PLEKHG6, NETO2, PBXIP1, MMP25, TECTA, ZNF17, B4GALT2, TMEM52B, IL10, HDDC3, P2RY14, FDFT1, RFX8, RCC1, NTSR1, TBPL1, MIMS2, TRAM1, B3GNT4, CEP55, DSC2, RPP40, CORO1B, FAAH, GSR, SLC27A5, CASQ1, GLRX3, PLPP1, ZNF649, GIT2, LEMD3, SLC11A2, DOCK8, SLC22A3, UBE3B, CYP3A4, C20orf204, MX2, CDKN1B, FAR1, IDH3A, MTSS1, H2BC21, ACAT1, C12orf43, E2F5, PGAP3, GNG2, PRUNE2, TOMM40, TMEM39A, H4C9, PEAR1, SEMA3A, PLBD2, SLC7A8, QTRT1, PLEKHO1, SAXO3, BBIP1, FGF17, CLC, MAP2K6, DPM1, NSD3, C2CD5, TLE4, SUGCT, S1PR3, TTC1, CCDC92, JAK2, HLA-C, APOBEC3G, CEP83, RPS6KA4, PCDHGA5, ITGB7, PKD2, IRS2, KCNH2, MRPS6, UTP15, GALNT6, NCF4, GPAA1, PLCE1, PRMT2, BTBD2, TCFL5, MRPL24, SLAMF8, FJX1, TPST1, CHPT1, TRANK1, SMUG1, LY9, GPSM2, KLHL4, EHHADH, MRPL35, GATA1, SP2, PLCD3, FADS2, ESRRA, BMS1, PFKL, MAMLD1, TSTD1, SH3PXD2A, SCYL2, PRDM8, SLC25A42, SACS, TMEM81, PCNT, C5AR2, RRP1B, MRPS16, SIT1, ANKRD50, GATM, SDCBP, CHST13, MB21D2, H3C13, PIGW, YTHDF3, MYBPC3, SESN3, PPARGC1B, ECSIT, CYP17A1, PRKAR2B, TNFRSF4, TMEM68, PSMG1, MXRA8, VCF2, SMARCC2, FBXW8, BIN3, RAB11FIP4, SRPX, BBS10, SUPV3L1, TAS2R19, POLR3G, SP1, VIM, SYNPO, GRINA, CBR1, PLAC1, DRC8, FASTKD3, WWC1, IRX5, CACNA2D4, TNKS, ARGLU1, RAB20, ZNF184, NIT2, ASPNAT, TPSB2, TTC39C, TGM5, LMO7, DUS4L-BCAP29, PEX11A, MTMR9, ANKEF1, HHEX, LGR4, CCR2, ZNF83, RAC3, VANGL1, PTPRJ, DNAH11, SLC1A1, EFR3A, CLEC1B, MRPS27, SYTL3, CDRT4, SASH3, TEX9, HTRA2, GSTO1, ARMH1, NOP16, MFHAS1, UBAC2, MIS18A, SHLD2, GPR55, ITK, GNAI1, MAP3K12, FAM91A1, COL11A2, DZIP1, CAMP, PHC1, PCOLCE2, XRRA1, APBB2, NEMP1, PRDX3, LIN7A, CDK15, ZNF648, KCTD7, TUBG1, CNTNAP3B, FGF5, OSM, STX1B, SIGLEC6, LLGL2, WASF3, SLC25A18, DCLRE1A, GPX2, C4A, APP, ARSB, TSFM, SLC9A7, B4GALT6, PCDH9, PSMA7, ITSN1, SOCS2, FBN2, MVB12B, NHLH1, ETS2, ARL3, ZNF710, MIPEP, FKTN, ATP5PF, SDC4, WDR97, FAM120B, MRM1, TMEM126B, ZDHHC17, SSH1, FGD4, FRY, CPXM1, GATA2, ERLIN2, GNPDA1, ZP1, IKZF3, GPR156, ESPL1, SAMD8, FBXO45, RHNO1, ZDHHC9, MMP21, CLEC4A, SLC25A23, TCN2, MANEAL, FEV, RUVBL1, NDUFV3, CCSER1, PEPD, ZDHHC16, SGCB, ZER1, FGD3, ADGRV1, GCAT, FAM53B, PLEKHG3, TRIM35, MEMO1, PPP2R2A, OSBPL3, BORCS5, CLEC2D, TSNARE1, SLC27A4, PPFIBP1, SLCO4A1, RASA3, EAF2, ERCC2, IL6R, KATNB1, KRABD4, LKAAEAR1, PNMT, MOCS2, NAXD, PEX10, GPRIN1, RPS20, CDC42SE1, GPAM, GLUD1, ARRB1, CDC42EP3, PLPPR2, GSTM2, AKR1A1, ALDH1L1, TMBIM4, SMAD9, SUV39H2, NEK6, H2BC5, MACROH2A1, NISCH, GPR161, COX20, FH, ABHD14B, PALD1, GAA, SAAL1, ERC1, FIBCD1, MALSU1, MRS2, FAM241A, LRPPRC, POMGNT2, SLC25A30, SETD1B, GRAMD1A, HAGHL, HS6ST1, MRPL50, ADCY5, ALOX15, KLHDC7B, EPS8L3, PARG, EPCIP, SLC17A9, EXOC6, ADGRE3, RAP1GAP2, BCLAF3, ARFRP1, MEIS2, UQCC5, SCAMP1, VPS37A, ZFP92, MAP3K8, SLK, BCCIP, DEMA1, CELF3, PRDM1, HVCN1, ADARB1, THAP6, ZNG1A, NAA20, DTX4, TICAM1, DYRK1B, SERPINB8, TRAPPC9, ABHD4, UBE2V1, RARA, ST6GALNAC4, DNAJA4, OS9, SLC29A1, NDRG1, CDK18, COL9A2, NRBF2, PTPRF, ZSCAN30, FAM227A, KIF13B, ACSS3, ADA, SEMA4D, CABP4, HIF1AN, ACTL8, RNF19A, SOS2, KLHL42, TSPOAP1, NDUFB8, MAN2A1, DONSON, ARMC6, HLX, MARCHF9, DDX21, USE1, EEF2KMT, MRPL21, SORBS3, TUBGCP2, VIPR1, GRK4, TRIM46, XKR3, HSF2BP, SPACA9, TACC1, DOCK5, THAP4, CLYBL, SLC9A9, NDST3, TTN, PIK3R6, STOM, FSTL1, PLEKHA2, MRPL22, LY6E, DLEC1, FRA10AC1, PCBP2, ABCB6, POLR2H, SMNDC1, GFOD2, CCNA1, MED13L, SCLY, C19orf38, RHBDF2, CCDC6, CASP1, MCMBP, CRIM1, TEX19, MGAT4A, CD1D, KPNA3, RTEL1, ANKRD7, POLB, ADAM8, STK38L, MYL6, C8orf82, BCL2L11, EIF3H, WNT8B, DDI2, SAMM50, LOC102724594, CLOCK, PPRC1, PAFAH2, COPS7A, UQCRQ, SCG2, FRAT2, MSANTD3, TMEM260, MFSD12, RIC8B, ZC3H3, HCCS, ACVR1B, IL4R, TGIF1, BRME1, STN1, C1orf105, PIGP, CNOT6, REEP3, RTL6, RNF208, TNFRSF21, KAT14, TYROBP, HIBCH, CIB3, PPARG, RUNDC3A, ZNF362, ISG20, RDH5, SQLE, SIGLEC10, CYRIB, SENP7, ORMDL3, VSIG10, SARAF, HP1BP3, TRMT61B, TAF2, LMO2, TOMM20L, B3GALT9, PAN2, ITPR2, NPHP3, ZBTB39, KMT5A, NEK2, SNX16, AGER, CCR3, KIAA0319, TRAT1, PITRM1, IGFBP4, CTTNBP2NL, TMEM50B, TOX, VAV2, F8, RPL22L1, SYNGR1, C11orf21, HDAC7, ID2, POLN, ASAH2, DUSP5, CASP10, ANAPC7, ERI1, SOD2, PLPP5, NEFH, SART3, VEZT, MIOX, TYSND1, GGN, ATL3, ARL6IP4, PTTG1IP, RPP30, SLC37A1, GPAT3, COMMD5, ANKRD22, IER3, OSR2, SYNRG, CSF3R, EPAS1, SPP1, RASL10B, RB1CC1, ERP27, TEF, RILPL2, FAM78B, TNPO1, ARHGAP12, NIPSNAP3B, ILDR2, STAT5A, RGS1, F13A1, TUBA4A, SPRED3, MATK, RHOU, CFAP418, MYCL, LRRC8C, ABHD13, CTNND1, UBE3D, FBP1, PPM1H, LILRA2, PLEKHF1, WASHC5, MTA3, CCNB3, NLN, HPCA, LTBP1, SERINC5, DCAF10, SLC16A9, TRIP13, CYCS, ARID2, SDHD, ATP6V1C1, LRFN3, HNRNPF, UQCR11, ATE1, TRAF3IP3, CCSER2, GCH1, NPR2, SNTB1, PAXBP1, PHLDA1, BPHL, GLIPR1, NFE2, PCGF6, CARMIL1, PLCL2, ZNF804A, MRPL36, KLK14, ARV1, ADCK5, ANXA5, ADAP1, ATP8A1, PRG2, TIMP1, RAB3A, METTL5, P2RX1, ISYNA1, PPP1R26, SLC2A1, BTRC, PTH2R, SLC25A26, LPAR5, SYCP2L, GPR83, ZNF136, KRT8, ZNF395, SLC9D1, UBA7, H1-2, MAF1, ARHGEF40, LAX1, CACFD1, HAAO, LHX6, APAF1, SHLD3, SMIM38, H2AC15, SLC25A46, DAB2IP, PNPLA1, GSDMB, PLAGL1, LAT, HLF, ARK2C, ZBTB16, SLC2A13, SOX4, DDAH2, ZNF84, RRP12, RCSD1, ATP11A, RAB4A, TCEANC, RAB11FIP1, S100A1, CUTC, SMAD5, MRPL4, ANGPTL4, PVRIG, SLC68A1, DOCK9, COLGALT2, ATN1, SCAND1, SERPINB2, POLR3B, COMTD1, FDX1, KCTD9, GET1, TPM4, DSE, FBXO43, BOLA3, GMDS, GPR141, ITGAM, TBC1D15, DHRS7, NECAP1, APRT, BMP6, TPP2, PRAG1, CNTNAP3, LRRC27, LTBP3, GAL, LRRC25, TRAF5, APOM, DUSP23, KIRREL2, ZNF608, GALNS, NBPF9, CERS1, CYB5R1, APOE, SATB1, MKRN3, SHROOM1, FAM110B, NCOA4, PCM1, LOC102724428, PALS2, TMEM256, POLRMT, PYM1, GATB, STX11, TLR1, AIDA, ERCC5, TRNP1, IL21R, PANK1, CXCR2, DAPP1, CLEC4D, RHOC, VAMP5, ZNF22, NEDD4, NOTCH3, RBIS, SRFBP1, CHRNA5, DNAJC14, TTC9, TNFRSF14, PLEKHJ1, S100A13, TSNAXIP1, KIFC3, FZD7, PTCH1, PARP10, TGS1, TIMM8A, DNAJC3, RGS16, ZNF595, ASH2L, SSB, TMEM102, CD300LB, GHITM, RETSAT, LTB4R2, NDUFA8, R3HCC1, RNF130, SOBP, ASPH, CR1, SPR, B4GALT5, LPIN1, LEPROTL1, RARS1, NDUFAF1, USP53, CNOT7, CCDC50, PECAM1, CALCOCO1, ST3GAL2, ZNF469, ANXA7, FCRLB, SLAMF6, KCNN4, NR2F1, TMEM147, WSB2, ZBTB22, S1PR1, GLA, CD55, GNA15, AHNAK, EIF3A, CCDC170, SNTA1, GBF1, WDFY4, ENKD1, NPM3, VPS26A, PRKAR2A, HDC, TMCO6, RAD21, TMEM129, CUL4A, CCNG2, RELCH, CDIN1, FHIP2B, CD52, PPP2CB, AHCY, LTF, SNX33, DUSP4, CAPRIN2, FNTA, CLEC12A, SUB1, ERVFRD-1, VIRMA, BCAR3, KGD4, F12, PGM2L1, PHLPP2, ERLIN1, CEP68, TOP1MT, DNAAF2, TNFSF14, TGDS, CPNE4, RIN3, GPR174, SLC44A1, IL4, PLA2G12A, H6PD, KCNN2, ST6GAL1, LIPA, CCAR2, MARK1, PRKAG1, SNTB2, SS18, SIRPG, TSPAN14, APLN, CLSTN3, NDFIP2, HENMT1, ZNF7, SLC8B1, DGKA, SGPL1, MBOAT1, ABCB8, TFDP2, ARID3C, OXER1, UBE2W, ATAD2, GCNA, RPP14, INTS9, WDFY1, AMER1, SLC5A10, MTBP, SUMO3, IMPA1, SGCE, ZNF248, ERAP2, TRIM47, APOLD1, PPP1R12A, COL7A1, TAOK3, TMSB15B, AKR7A2, CLU, FLRT2, TDRD3, SMPD3, CFAP410, NMS, CHST11, PRKACB, ULK1, ABRAXAS2, APH1B, CD300LF, IL2RB, METTL25, RHOV, NUDCD2, RAB11FIP2, PPP1R15A, PPIF, RIMS3, COG4, BTG2, PHACTR2, TNFRSF10A, DYNLT2B, TNFRSF10D, MMS19, ZNF696, EFHB, CACNA2D1, UBE2V2, MYO10, NOCT, MAPK9, STAP1, COL4A1, ACTR1A, ASAP1, PKIB, OTOF, RASGRF1, BIN2, MTFP1, FMNL2, JPT1, ARHGAP23, ATP6V0A1, RHOBTB2, CISD1, TTPAL, GPR162, ADORA3, AIMP2, ANXA1, H4C16, RBMS1, PTGER4, TPSAB1, SLC16A10, ZNF384, NLGN2, POLR3A, ATP7A, EXTL3, NUDT4, LRP11, PIGM, TLL2, ITGB1, ZDHHC2, RASGRP2, CHI3L1, LOC102724023, SKOR1, TRIM58, OLIG1, TCEA1, APOBEC3B, SLC41A3, NSMAF, LYSMD2, DUSP22, FBXL14, ADAM9, PCNA, TVP23C, HACD4, DNAJC30, APOL3, TRPV6, SLC16A1, RASGRP4, STAP2, TPRG1, PPA1, MNDA, ADGRE1, DOC2A, IRAK4, NFE2L3, MRPL39, ADRA2C, BCL6, TMT1A, ATAD1, EPS8, KIFBP, SERPINI1, MGAT3, TTC17, CCL20, NR4A1, OGFR, MSANTD1, CCR8, CD5L, TFCP2, STS, TSPAN17, CASP7, YPEL4, NOP56, IER5L, ITFG2, BLOC1S2, SGPP1, CHST7, PGAM1, HEG1, ARHGAP9, GLIS3, JAZF1, SDHA, NOC3L, TSPAN31, SLC2A5, HPGDS, CWF19L1, NFKBID, BTN3A1, PCMTD1, GASK1A, AGAP6, APEH, UBE2Q2, DSP, PNPT1, ZFTRAF1, PDE7B, DPY19L4, ZFAND3, CCDC61, DPH3, PPP2R2D, ARF3, URB1, LDLRAD4, S100A4, CD48, RRM2B, ESYT1, LAGE3, NLRP14, CCDC141, PIAS3, ZNF669, NDUFAF2, STAT5B, GLG1, DPCD, DENND1B, C1S, ZDHHC6, ARHGAP18, CFLAR, ASAH1, DDX50, TMEM221, GSKIP, CYB5D2, CHD7, DLAT, KCNE3, CA8, MCM3AP, DOCK4, NNT, BLVRA, GEMIN5, NIPAL2, PANX2, DENND6B, F2R, ARSK, RABL2A, SLC30A3, ACSF2, DACH1, POC1B, MTARC2, TPRN, EPHB6, S100A10, CUEDC1, LYRM7, DCHS1, ECD, RAB23, WNT2B, PXN, PLVAP, RBKS, MTG1, CPNE2, PHF20L1, FAM8A1, RUNX3, ARHGEF7, ZBTB10, CDC14A, SLFN5, SNX17, SIMC1, C1QBP, B2M, ZNF385A, CD53, HMGCL, FTSJ1, TRAPPC10, HMGA2, ANGPT1, LPO, TET2, ARMCX6, DOP1B, GABARAPL1, PROCR, FAM124A, IL2RG, LY6G5C, RAD9B, SIGLEC8, THSD7A, SLA, BUB3, RAB3D, DENND3, ESRRB, SPAG1, CSRNP2, PLCB2, TWNK, DDX51, ZNF396, ADAM23, SLC15A3, CSKMT, TERF1, TRIB2, FAM81A, ATP5MC2, TTLL7, NAA38, DUSP6, IL13RA1, RIMKLB, OBI1, AGAP2, CPA3, KCNAB3, GFI1B, SLC19A1, RAD50, GRAMD1C, CATSPER1, FHIP2A, CCR1, ZFAT, IL5RA, MPO, TMEM229B, TRMT10C, SDHB, PLEKHG4, RPL3L, CHCHD4, GGH, SHISA2, ORAI1, SPATS2, ADPRHL1, GABPB1, ANKLE1, DNAJC9, PDXK, POU2F2, GBP2, BTBD19, MXD1, AIM2, PLAUR, PIP4P2, POU3F2, UBE2D1, RAB44, JUP, NHEJ1, CA11, BCL2L2-PABPN1, CDK19, BMPR1A, MED30, PLEC, RTN4RL2, SLX9, IRF9, MSRA, ITGAL, FOXJ2, UBXN2B, DOCK10, ZDBF2, MARCHF5, SIRT4, ADAMTS20, CIT, PITPNC1, ASCC1, LRFN4, PNP, CD63, RACGAP1, SLF2, EMP1, CD200R1, IPO8, PARD6G, GDF11, TBC1D3L, RPP25L, TM9SF2, CHMP7, RPL8, ICOSLG, CCDC38, PTAFR, TBC1D31, GDF15, F5, GPR183, VGLL3, S100A9, ANKS6, RBMS2, CSPP1, UNK, FBXO32, ING4, SOX13, ADIPOR2, VDAC2, CYP4F3, PRDM15, TIMM17A, DNAJB4, AGO4, NHP2, HLCS, MCRS1, HMOX2, NUF2, ADO, NINJ1, MPHOSPH9, PDZD8, AP1S3, NUBP1, UGGT2, SYNGR4, RPL30, CTSB, CHML, BCAN, IRF2BPL, SELL, NOS3, LDHA, CD4, GPR132, MPC1, CCDC28B, RCBTB2, ATP2A1, ENC1, SLC43A2, ATP2B1, UBR5, SUFU, CD24, HGSNAT, ECI2, MCTP2, PDCD2L, SAR1A, RAPGEF3, ZNF33A, HSD11B2, PDCD2, RRP1, TMEM121B, ETNK1, SFXN4, PBLD, BLOC1S1, HEMK2, UROS, ZMYND8, RASA4B, GLIPR2, TMTC3, KCNG2, FCHSD1, KIF13A, FIG4, ARMH3, EEF1AKMT3, NAA11, RIPOR2, GPR3, ALG10B, NUMB, MRRF, APPL2

Column: jciinsight-11-205218-s156.xlsx-Supplemental_Table_4-Unnamed_2
Genes (195): IMMT, SLC25A12, TCIRG1, UQCRFS1, GPX4, ACAA1, COX17, CPT1A, CASP7, GRPEL1, SDHA, GLUD1, COX8A, MRPL15, FH, NDUFB8, TIMM10, NDUFB1, COX6B1, ATP6V1F, LDHB, NDUFAB1, GOT2, DLST, UQCRC2, NDUFA5, NDUFS3, NDUFV1, ATP5F1D, NDUFS8, SLC25A3, HTRA2, MRPL35, ATP5PF, AFG3L2, TIMM8B, SUCLG1, RHOT2, NDUFS7, NDUFC1, ATP6V0E1, MGST3, ALAS1, NDUFV2, ETFDH, SDHB, NDUFC2, NDUFA9, MRPS15, NDUFB4, RETSAT, NDUFS6, PMPCA, BAX, ATP6V1D, ISCU, NDUFS1, ATP1B1, CYB5A, ATP5PD, VDAC3, CYB5R3, MRPS30, ACADM, ATP6V0B, ATP6V1C1, ACO2, NDUFA8, MRPS22, ACADSB, ATP5F1A, SLC25A20, IDH2, ATP6V1G1, MTRR, ALDH6A1, ATP5F1B, ATP6V0C, MDH1, ETFA, POLR2F, GPI, ECH1, NDUFA1, ATP6AP1, SURF1, COX6A1, COX10, BCKDHA, VDAC2, PDHA1, NDUFA2, ATP5F1C, COX7A2L, UQCR10, ABCB7, COX11, LRPPRC, COX15, SLC25A4, UQCRH, NDUFB5, NDUFA6, COX5B, COX4I1, ATP5MC1, NDUFS4, HADHB, NQO2, HCCS, ATP6V1E1, COXFA4, PDHB, SLC25A11, MTRF1, NDUFB7, OXA1L, SUPV3L1, ISCA1, MRPS11, LDHA, TIMM13, FDX1, OGDH, TIMM50, ECHS1, HSPA9, UQCRQ, UQCRC1, IDH3B, ATP5F1E, MRPS12, NDUFA7, TIMM17A, UQCR11, UQCRB, IDH3A, SLC25A5, ATP6V1H, PRDX3, NNT, IDH1, DECR1, ATP5ME, HADHA, ATP5PO, AIFM1, HSD17B10, SUCLA2, NDUFB2, SDHC, ECI1, MRPL34, CS, NDUFB3, TOMM70, BDH2, ATP5MC3, PDP1, ATP5MG, PHB2, POR, MTX2, OPA1, COX7B, ATP5PB, IDH3G, VDAC1, MFN2, ACAT1, NDUFA3, ATP5MC2, TOMM22, ETFB, MRPL11, SDHD, ATP5MF, PHYH, PDHX, COX6C, CYC1, COX5A, RHOT1, TIMM9, NDUFB6, ACADVL, FXN, COX7C, NDUFS2, CYCS, DLD, MPC1, MDH2, COX7A2, DLAT

Column: jciinsight-11-205218-s156.xlsx-Supplemental_Table_7-Unnamed_2
Genes (199): ALDH6A1, IDH3A, NDUFS1, MDH2, HSD17B10, TIMM8B, ACADVL, MGST3, HTRA2, NDUFB5, TIMM13, VDAC3, BCKDHA, MDH1, NDUFB3, ECI1, ISCA1, HADHA, COX15, MRPS12, ATP6V0C, UQCRB, ALAS1, COX8A, COX7A2, DLD, MRPS15, MTRR, SLC25A6, PDK4, COXFA4, CYC1, ECHS1, SLC25A12, ECH1, SLC25A11, COX7C, ABCB7, ATP6V1H, ATP5F1E, UQCRFS1, NNT, NDUFS3, ATP5ME, TIMM9, NDUFS8, NDUFS6, ATP6V1E1, MRPS30, ACADM, COX17, ACADSB, ATP5PB, SDHC, TOMM22, NDUFV2, NDUFC1, ATP6V1G1, CYB5R3, ATP5PD, UQCR11, PDHB, GPI, RETSAT, ATP6AP1, AIFM1, NDUFB6, ATP6V1D, IDH2, ATP5MC2, HCCS, ATP5F1A, ACAA2, TIMM50, NDUFS7, SURF1, COX4I1, ETFB, ATP5MF, ETFDH, MRPL15, CS, FH, PDHA1, NQO2, IDH3G, CYCS, BDH2, RHOT1, CPT1A, UQCRH, NDUFB8, DLAT, NDUFA2, MRPL35, VDAC2, UQCR10, OGDH, NDUFV1, COX6B1, ATP5MC3, COX10, RHOT2, PHB2, MRPS11, TOMM70, NDUFC2, ATP5F1B, TIMM17A, NDUFA5, OAT, ATP6V1C1, CYB5A, ATP5F1C, NDUFAB1, NDUFA9, UQCRC2, ATP6V0E1, MTRF1, COX6A1, COX5A, HSPA9, PMPCA, SUCLG1, OPA1, SLC25A20, POLR2F, ACAT1, COX6C, HADHB, MRPL34, NDUFS2, MRPL11, COX11, FXN, ATP5MG, MRPS22, IMMT, MAOB, NDUFB4, SLC25A4, IDH1, ATP5MC1, ATP5PF, OXA1L, TCIRG1, COX7B, VDAC1, SUPV3L1, NDUFA8, SDHA, PDP1, SUCLA2, AFG3L2, GLUD1, NDUFB2, UQCRC1, MFN2, SLC25A5, ACO2, PDHX, NDUFA1, SLC25A3, ATP5PO, TIMM10, ACAA1, GPX4, NDUFA6, MTX2, ETFA, ATP1B1, LDHA, LDHB, ISCU, DECR1, COX5B, COX7A2L, FDX1, MPC1, IDH3B, GRPEL1, BAX, CASP7, POR, PHYH, NDUFA3, SDHD, ATP5F1D, UQCRQ, DLST, GOT2, PRDX3, NDUFB7, SDHB, LRPPRC, NDUFS4, ATP6V1F, NDUFB1, ATP6V0B
